Paper: PMC3102204
Gene lists read by software from the paper's tables and supplementary files (Rummagene). Names were converted to human gene symbols, whatever the organism studied; row order is not kept.

Column: 894_2010_Article_835.nxml--Unnamed_0
Caption: potentially more useful approach as far as detection is concerned may be NMR. Table **4**  Predicted B3LYP/6-31G* 13C and 1H NMR chemical shifts (absolute) in the various C14H12 isomers reported in this work13C AtomC1C2C3C4C5C6C71H AtomaH2H3H4H5H6H7
Genes (7): C2, C3, C4A, C5, C6, HMX1, RLN2
